Paper: PMC13585561
Gene lists read by software from the paper's tables and supplementary files (Rummagene). Names were converted to human gene symbols, whatever the organism studied; row order is not kept.

Column: v1.xml-Table_1-Gene
Genes (9): GLA MROH8 BANK1 MACROD2 SHOC2 AP3B1 NRG3 ABL2 RPN2
